Source: Rummagene, which extracts columns of genes from supplementary tables. Genes are given as human symbols even where the study used another organism, and not in the table's order.

Genes (5): CASP4, AQP1, FLT3LG, ELANE, ID1
Column: jcm.01402-25-s0001.docx-6-State

Paper: PMC12802152
